Paper: PMC5539963
Source: Rummagene, which extracts columns of genes from supplementary tables. Genes are given as human symbols even where the study used another organism, and not in the table's order.

Column: npjgenmed201619-s1.doc-5-ABL1
Caption: vs 72.9M and 86% vs. 91% for the HapMap DNA and clinical specimens, respectively (**Supplementary Tables 1 and 2**)  Click here for additional data file
Genes (9): ALK, AKT1, BCL2, AURKA, ABL2, AKT2, BRAF, AR, AKT3

Column: npjgenmed201619-s1.doc-5-BRCA1
Caption: vs 72.9M and 86% vs. 91% for the HapMap DNA and clinical specimens, respectively (**Supplementary Tables 1 and 2**)  Click here for additional data file
Genes (9): CRKL, CD79B, CDK6, CDK4, CEBPA, BRCA2, CDKN2A, DNMT3A, EGFR

Column: npjgenmed201619-s1.doc-5-ERBB2
Caption: vs 72.9M and 86% vs. 91% for the HapMap DNA and clinical specimens, respectively (**Supplementary Tables 1 and 2**)  Click here for additional data file
Genes (9): GNA11, FGFR2, FGFR3, FGFR1, ERBB3, GNAQ, FGFR4, ERBB4, FLT3

Column: npjgenmed201619-s1.doc-5-GNAS
Caption: vs 72.9M and 86% vs. 91% for the HapMap DNA and clinical specimens, respectively (**Supplementary Tables 1 and 2**)  Click here for additional data file
Genes (9): KRAS, MAP2K1, KIT, IDH2, IKZF1, IDH1, JAK2, MAP2K2, HRAS

Column: npjgenmed201619-s1.doc-5-MCL1
Caption: vs 72.9M and 86% vs. 91% for the HapMap DNA and clinical specimens, respectively (**Supplementary Tables 1 and 2**)  Click here for additional data file
Genes (8): PTEN, PIK3CA, PTCH1, NRAS, SMO, MET, TSC1, PDGFRA

Column: npjgenmed201619-s1.doc-10-Gene
Caption: vs 72.9M and 86% vs. 91% for the HapMap DNA and clinical specimens, respectively (**Supplementary Tables 1 and 2**)  Click here for additional data file
Genes (8): IDH1, PIK3CA, PTEN, KRAS, HRAS, EGFR, STK11, TP53
